Paper: PMC11445209 (part 2 of 3)
Gene lists read by software from the paper's tables and supplementary files (Rummagene). Names were converted to human gene symbols, whatever the organism studied; row order is not kept.

Column: 18_2024_5449_MOESM1_ESM.xlsx-Targets-Unnamed_1
Genes (2160): CRY1, ZEB2, IFIH1, RBBP6, ARMCX4, TMEM268, RAD23B, SPAG11B, SPINK13, SSBP2, RCSD1, MKI67, LRRN1, WWC2, H2BC12L, PPM1H, MTM1, PPIL6, RAB5A, RFTN1, EIF2B5, SIAE, PLA2G15, ELL2, CLDN18, H2BC8, SEC14L2, ALPG, ACTR2, NRCAM, CIBAR1, SBSN, ZNF783, RBM6, DDX39B, MRS2, TRIM69, MED13L, TRA2A, E2F1, IVD, WFDC8, NARS2, ILK, MAP9, LOC102724117, NFE2L3, ALCAM, CPXCR1, COL5A2, LMF1, CDCA2, PRRG2, SH3TC2, CDK18, USP6, STOX2, PDGFD, PRR15L, PLGLB2, ERCC6L, PM20D2, CD9, ARHGEF26, CDC6, SORCS1, PDE4DIP, SERPINB2, HYCC2, OASL, MAP3K7CL, SSBP1, BKGD, STOM, NTN4, C1orf116, DNAJC21, DOCK5, GATA3, MCM10, SLC45A4, DPH2, ZNF789, NOCT, NAA25, DENND2C, JAG1, CLK1, SLAMF7, MCM2, TEF, PA2G4, CYP2U1, CA8, POTEM, TMEM54, FOLR1, SLC16A4, PWWP2A, IFRD2, AKAP6, RFC5, DNAJC4, UHRF1, SPINK6, ITGB5, TENM3, TXNDC5, DPP10, STEAP4, DNAAF5, ZMYM2, EHF, ZNF688, REL, SLC6A14, TSPAN32, CCN2, GNPTAB, ETV5, CASZ1, RAB23, SORBS2, CHEK1, CD226, TBC1D3H, TNNT2, HUS1, KIAA0513, COL4A2, PHYHIPL, TRIM15, POLH, GINS2, DNAJC12, NIPAL3, PHPT1, CCNG2, CLDN1, BCL2L11, GMNN, NLK, AGK, CYP1B1, SLC7A8, TWSG1, ADISSP, HBB, TMEM139, RPL39L, DENND5B, MAF, PCDHB10, GNAL, SLC6A15, OSBP2, ARHGAP30, LMNA, OTUD7A, DCN, WNT10A, VNN1, RAB11B, ADAMTS1, HLA-DRB1, ACAT2, ACTN1, CSE1L, ORAI2, GPR88, STPG1, ZNF780B, KRR1, POF1B, ASB6, ASAP3, ATP8B1, CTSC, MTCL1, RRBP1, USP5, CEP152, POTEJ, MSRB3, FAM3C, LIMA1, CHML, VPREB1, MAOA, ABCA12, GSTM5, BAK1, CLIC5, ARL17B, TGOLN2, DAB2, TNRC6B, ICAM3, PRR11, DNAI4, RHOBTB1, CHST13, FXYD3, KLHL24, SLC4A10, SNCG, MAST4, SPRR3, GALNT3, CHST7, RMDN2, GNRHR, ARK2C, EPN1, SPIN3, NRAP, PHTF1, LILRB4, PRKACB, WDR18, HMGCLL1, ANLN, OLR1, SLC25A15, SYNJ2, PHF21A, IQCF1, PSME1, NRDC, HYI, NSD2, ZFYVE9, LOC101927345, GPSM1, AMIGO2, ADAMTSL4, BTD, FBXO4, LRRC8C, MICALL2, CENPE, CNPY4, ARRDC3, HSD17B2, SOX9, TMT1A, MAN1A1, SIM2, RRM1, GDF15, HSD17B6, TP53INP1, PTPRJ, MSI2, ABCC2, COL4A4, RNF207, NBR1, ZNF711, BARD1, IVL, PTGER4, AP4E1, SLC28A1, CREB3L2, ZDHHC18, FOXM1, PSIP1, ARHGEF7, IQSEC2, TMED7-TICAM2, SNRPB, UACA, CENPK, WNT8A, PLPP5, ATXN1, CAVIN1, DALRD3, ATG7, EXOSC7, PDXK, BTNL3, SSR3, NTMT1, KLK7, MYO1C, SIRT6, UBE2D4, DSC2, LAMB1, COQ7, MAP1B, NEGR1, EPCAM, KNSTRN, MCC, IFITM10, IFIT1, LILRA5, DMAC2L, DGKZ, SOX13, AMY1A, RFC3, ENTREP1, KRT34, CDK1, SAMD1, DNER, GYS1, TMEM160, RBM10, SLC20A1, ANKFN1, TRIB1, PHGDH, PTPN1, ARHGEF4, TEX9, ELOVL5, ANKRD6, CD69, IFNAR2, PLN, YPEL3, GALNT15, C12orf75, GPBP1L1, TRA2B, SH2D5, MAML3, BLM, RTN4R, CCNF, SPATA24, AP1S3, DEPDC1B, NDUFB7, CROT, CLN6, RPL10L, IL6ST, KCNH5, TTC39B, PDLIM2, PIK3R3, MGAT4A, COL4A3, RAD1, DLC1, IFNGR1, DLGAP5, AREG, GOLGA6L4, AK2, ABCG1, ZNF335, EHD4, DRAM1, SERPINE2, TMEM80, DLX2, PCDHB14, FTH1, MAGEB6, H2BC6, GPR108, GPM6B, AGAP6, COX7B, PTPN13, PEX3, TCEANC2, TRIL, GTPBP10, FDPS, AURKA, SEC22C, STRA6, ITPR1, TLE3, CLCN5, PHLDB2, OR7E24, RAB7B, SHC4, HAUS7, SUGCT, EZH1, ZBTB43, PDZD2, RCCD1, CPVL, CCR6, ZFP36L2, SRSF5, PCSK6, TPMT, SLC2A5, EGFLAM, DIAPH3, SLC7A6, S100A8, TCEANC, KLF9, GARRE1, IQGAP3, ICMT, KRT8, NOS1AP, COL1A1, UQCC5, WEE1, VCAN, TGM2, PDE5A, ZNF555, MAP3K20, MET, CBLB, BLNK, ELOVL6, SH3YL1, PCLAF, EIF1, TMEM158, SLC29A2, LRR1, CEP164, CLEC2D, LACC1, HCK, ASPH, PNISR, MYCL, SAPCD2, CRLF1, NUSAP1, HACD1, HAS3, CCN1, TMEM40, ATP8B3, GJB5, ARHGAP28, FRMD4B, RIMKLB, AAAS, POLR2A, ARHGEF28, CALB1, CENPV, RNASE4, CTSS, SERPINA3, C5orf63, MCAM, GPIHBP1, TRABD, SPRR1A, HECW2, ATRNL1, RRP7A, CEP128, PTGR2, SFTPB, SLC9A9, NDE1, CHST2, TBXA2R, BACE1, WDR46, LONRF3, GCAT, LYPLAL1, FLVCR1, LPAR5, CALM2, LAMA4, RACGAP1, CDC20B, SHISA9, PERP, SLC22A3, EPB41L2, SNTG1, TIMM10, PROM2, NCAPH, RNH1, MZF1, ASAP1, DCLRE1C, AFF1, GK2, STXBP6, CCPG1, MXD1, ALDH3A1, LRRC14, ST3GAL3, DMXL1, GAREM1, PSG9, TSEN15, SEMA4F, IRAK2, SPRY4, ADH1B, SYTL4, TELO2, H2AC25, BICC1, PCOLCE2, STK10, RIC1, DMD, NFKBIZ, LPXN, ALOX15B, ZNF738, HRCT1, LIMCH1, FOXQ1, BIRC5, TP53I13, MAP6D1, ABCA8, CLDN19, CHMP4B, PBXIP1, CARMIL2, NOL3, SKIL, CCNB1, QPRT, CSRP1, SSX2IP, RALGAPA2, MDFIC, AFG3L2, NACC2, TMEM201, FYN, BDNF, MCF2, CSGALNACT1, FSCN1, MIOS, RRM2, AMY1B, ZNF506, TMEM209, RNF34, ALDH1A3, RUFY3, ERBB2, GABRR1, C6orf132, MOB3B, ACOT8, CRIM1, NHLH2, PRDX2, MTFR1L, SV2B, TNFAIP3, TACC3, ARGLU1, THSD4, BAX, MTA3, TBC1D3D, ACTC1, USP20, CCNE2, CENPW, S100A14, ANXA9, PCMTD1, TMPRSS15, GBP2, KRTAP4-8, CKMT1A, COTL1, PNRC1, PRTFDC1, NAV3, ADGRG2, GUCA1A, FYB1, EXOSC9, GPNMB, ARX, HMGB2, AMPD3, SVIL, AFG2A, CEP55, TRMT1L, CFAP92, PSRC1, CCDC174, ITGB8, SYDE2, CKMT1B, RSL1D1, MACF1, TNPO2, NFE2L2, DNAJC13, GTF2H2C, SH3TC1, ISM1, TPM1, TNNT3, DPF3, SPACA9, KRT18, SMARCA4, CD14, PTPRZ1, SLC37A2, ZBTB7A, FANCG, CAMK2N1, COQ8B, NT5DC3, AASS, RIN1, PRSS58, CFHR2, POTEH, FZD2, SLC7A1, WDR5B, MSANTD3-TMEFF1, LY75-CD302, TBC1D3K, PECR, ITGB2, TC2N, PCNX4, HS6ST3, ETV6, ZNF326, CETN3, ATP6V0A4, EFEMP1, KDELR2, QSOX1, TRAM2, ZNF585A, ZNF333, SLC44A2, GTF3C5, RAD51C, KDELR3, OR1E2, C9orf40, KIF20A, RASAL2, KIF23, H2BC5, SLFN13, PIK3C2A, EXOC7, USP13, N4BP2L2, TJP3, PLAU, EMC9, KHDRBS3, NPEPL1, MMRN2, TBC1D3E, FOXRED1, PARD6A, CHST3, TOX2, SLC35E1, LPAR1, ZNF320, PALS1, SERPINB5, LRRC3B, UBE2J1, OIP5, RBM28, MRPS34, TMEM171, ETFRF1, VCF2, MTSS1, DDIAS, FILIP1L, PIF1, UNC93B1, RFT1, RGCC, MCTP2, ATF7IP2, PDS5B, KIF21A, PENK, TBC1D3L, ZNF808, ABCB1, SPN, RCAN1, SRD5A3, WDHD1, ALDH2, BMP2K, USP37, KLHDC1, OR1E1, CALM1, TDRD9, ADAMTS17, GJA5, ARL17A, ATP1A4, INTS4, UGT1A3, NAA40, YARS1, BDH2, SERPINB3, NABP1, TMEFF2, PLCG1, PGBD5, COL2A1, STAG3, C5orf15, KNOP1, FRAS1, MYBL2, ANK3, SRRT, ZNF680, NALCN, SYNE2, ZNF169, FUT8, TRIO, DNMT1, PCF11, ACSL3, CLDND1, LHFPL6, CDC14B, CEMIP2, WFS1, CDC25A, DNAH11, RNF182, FBN2, CDKN3, B4GALT5, UBE2D1, NUP62, RICTOR, STX12, AMOTL2, KCNB1, MINDY3, INPP5D, CD209, NLGN1, INSIG1, AKAP9, SAA2, GPRC5C, PDGFRL, ATP13A4, TMEM212, PDE4B, HGH1, SMPDL3A, ZBTB8B, PPFIBP1, CFB, IL31RA, MPEG1, ZMYM5, MGAT5, KIF4A, DAP3, RHOC, AKAP10, TDRKH, MAP2K3, RDH10, POTEG, SVIP, CFLAR, AMY2A, PABIR1, WTAP, UROD, ARSD, HYOU1, PHF3, DHRS13, CDON, PXMP2, FBN1, CFAP91, TMC5, RNF41, PLAC8, KCTD15, ZNF32, HEG1, SEMA3B, LTBP1, UBE2S, DMAC2, GRK6, LEMD1, DCK, FBXL7, TGM4, DRP2, SSTR2, DBP, PTGS2, PDCD4, BCAN, BTBD8, HMGB3, ZNF292, ANKRD28, CDK11B, MED22, IRF6, SOD2, DHFR, ARHGEF37, CTNNAL1, CNTN1, GKAP1, GGH, PDE4A, HMBS, TIMELESS, NEK6, ST6GAL1, ZNF224, SLC44A5, SEC61A2, DYNC1H1, LOC100653049, SRD5A1, AFDN, GJC1, KAT2B, CAT, ZNF843, ZNF302, KLHDC10, VPS13C, POTEF, TSHZ2, ELL3, TEAD1, MCM7, SELENBP1, COL12A1, BANP, NUAK1, DUSP10, TINCR, BTN3A2, USF3, H4C6, SNX5, SLC10A2, SLC2A14, MYPN, DIPK1A, ZNF750, DNAJC22, KLHL21, AGFG2, TRAM1L1, CAP2, DCAF1, MCM5, POFUT1, HEXB, AP5Z1, KIAA0040, NECTIN1, SLC26A7, CLEC4M, CTTNBP2NL, TOP3B, DDX11, ODC1, ASPM, RUMY1, KCTD14, POLQ, UGT1A4, CNOT2, CD302, GNAQ, FUOM, DST, FAM107B, USP53, PDLIM4, ZC3H12C, C3, ING3, TBC1D3, PKP4, PGBD2, TBC1D12, ITGB6, PLA2G4A, DHCR7, CREB5, TNFSF10, MEGF6, TYMP, FGF9, TCOF1, SMARCA1, TAL1, SOBP, LYN, CXCL14, TAOK2, AKAP13, PTH2, TXNIP, SP1, BCHE, DUOXA1, ZBTB44, NR3C2, IFI16, SEC24A, CFAP46, USB1, CXCL8, TCEAL2, GRK5, STRIP2, PRKD1, MAD2L1, TYMS, NAP1L5, CRYAB, FAM219A, MMP28, ZSCAN1, EPS8L1, TMEM120B, RTKN2, FLCN, MEIS1, BDP1, RRP12, HTR7, BAIAP2L1, YTHDC1, SLC25A12, TUBE1, SORBS3, SMCR8, FN1, CDK14, CATSPERB, SRGN, MIS18A, GREB1, LETM2, ABCC9, NFYB, ZNF736, IL1RN, PEG10, RHOV, RAB40C, HS3ST3B1, PDCD2, CDCA7, HIVEP2, RNF167, KRT4, NDC80, HDAC9, SLC45A3, ALB, PACC1, A2ML1, ACAP3, PHLDA1, PIP4P1, GAS1, N4BP2L1, GAS2L3, ECT2, KCNT2, MPRIP, SIDT1, CCDC171, RNF150, STON2, PROS1, PPARA, DUS4L, TAFAZZIN, PRLR, SKIC8, THNSL1, CYP4F3, CARD6, NR2F1, KLRC4, PDLIM7, CD86, TRIM49B, IL9R, MAN2A2, PDK1, FBXW7, EME2, LMNB2, TFEB, UGGT2, KLHL41, DOP1A, TRAF4, NCAPD2, EZR, CA1, IGFBP3, LOC100996709, FASTKD2, ALPK2, H2AC6, ANKRD30B, TSPAN3, TUBB2A, CNN3, SMG7, BBX, FAM111B, ORC6, DUSP16, PCNA, NR4A2, PPP4R3B, LPIN2, FZD5, PCDH7, CDCA3, BTN3A3, PHLDA2, TRMU, RBM12, ZNF254, SCLY, CR1, ASF1B, BCAP29, ECPAS, STING1, MED26, PARP16, USP39, NUDT12, PSG6, SUGP2, FAM110B, KLK5, ZNF451, CCDC88A, SKP2, SRSF12, PIERCE2, PLAAT2, EXO1, CCN5, CXCL3, DNAJC6, NMNAT2, FAT2, FGFR1, DDX27, SVEP1, LOC102724334, TRAFD1, NIN, DACH2, CCDC150, ZNF503, SFXN5, NEMP1, CREBRF, CPPED1, MAN2A1, CLU, UGCG, ST3GAL6, GLS2, NEURL1, HMGN2, PDK4, SLC60A2, PNLIPRP3, THRA, TRPM1, TINAGL1, CTSF, MATN3, RUMY4, ATXN3, HSP90B1, KIF11, AFAP1L1, AKR1C2, PDK2, FAM169A, ORC1, CDH11, ULBP2, CRABP2, TLCD4, NF2, HIVEP3, VMP1, DMGDH, SEMA5A, GTPBP6, CTH, GPR180, PASK, SRSF11, RFPL2, MTPN, RHOT2, CELF2, COA1, PTMA, PLCB4, C20orf173, COL17A1, NAT16, SPRR2D, GPR107, BRCA2, MELK, SLC25A23, RNF2, TPX2, CLEC3B, FLRT2, MATR3, LMNB1, SMIM14, QSER1, ASB14, RBBP7, CDC20, CLN8, FAM76B, SAA2-SAA4, CCNA2, IRX5, RNF128, SAMD9, SCAF11, NSD1, AXL, TMPO, WWC1, TCEAL3, EFCAB7, RECQL4, PDCD6, NT5E, ASPHD2, POLE2, PKMYT1, METTL25B, RUMY3, ERG, SNX24, TYSND1, H3C10, SPRR1B, SMAD5, UGT1A5, DSPP, ABLIM3, CYSLTR1, HPF1, DUSP1, TAF1B, LCN2, CLTRN, CHD2, SPRR2B, C2orf68, ID2, NPIPB15, SPDL1, PIMREG, CXADR, CCNL1, GLIS2, BRAP, UGT1A7, F3, SLC25A25, QNG1, DGKH, LTBP2, RABGAP1L, USP42, GOLGA6L9, YME1L1, TBC1D3B, BCL2L1, XIAP, C1orf159, ABI3BP, SETD2, MME, RAB12, PANX2, SYNE3, PRSS23, SHMT2, AKR1B10, CFHR1, SLC25A37, SLC16A6, STARD8, PRR16, SLC2A3, MOSPD2, MCPH1, NIFK, SACK1D, EXO5, PBK, IKZF4, SESN3, CCND2, MITF, CLCA2, SEMA6D, KIZ, KRAS, TOP2A, CHM, CDH4, ALDH3B2, CCDC18, LY6E, PRXL2A, ACSL6, ANKRD2, TMSB15A, KRT24, TMEM67, KIF18B, ADAMTS6, AFP, EMP2, SMIM30, AGPAT3, IBA57, AKR1C4, SLC1A3, SDCBP2, LAD1, ANKRD1, TMEM64, ATAD2, CDKN2C, RNF181, RABEPK, MAST2, CYP7B1, IFT74, NT5DC4, STC1, C1orf74, TECPR2, EPHA4, OBSL1, TRIM49C, ADIRF, PRICKLE1, FAM111A, CENPN, CAPN6, H2AZ1, TFPI, CSTA, SMC4, JUNB, MICB, NASP, RASSF6, H2BC10, CDT1, CRELD1, H2AC8, FXYD5, SHB, PSG1, MTSS2, EGR1, ITGA1, CYB5B, TUT7, MCM6, RIMS2, SERPINE1, SCARA3, PIK3C2B, YPEL2, ANXA8L1, ST6GALNAC2, ZCCHC24, MYH11, SPARCL1, TRMT5, FMN2, SPRED1, INHBA, PNMA2, PALMD, TUBB6, AGAP3, MYL9, ALG5, MFAP5, RYR1, ASTN2, ESRRG, OVOL1, CTLA4, POLD4, RAD54B, H4C8, NUF2, CIZ1, DYRK2, TRIM49, PPID, SPC25, WTIP, BPIFA1, TBC1D3F, SLC35B4, SOCS1, CALU, TUBB3, MUC5AC, NPL, TMEM63C, SYDE1, ABCC3, C14orf93, CST6, RTN1, PLK1, FZD1, APOBEC3A_B, CDK2, FANCD2, DENND4B, TAP2, EGFR, ABHD2, EHD1, SLC7A11, LITAF, SZRD1, SQLE, CENPU, TSC22D3, FAXDC2, IDH2, CPAP, BMP2, SPC24, ZNF436, GCNT1, MND1, FANCI, CPEB3, PARVB, JPH1, RAD51AP1, ADAD1, RIMS3, IFFO2, NDP, CDK6, TCF7L1, GNG11, MGP, LRRIQ3, CENPL, IGF2BP2, RNASEH2A, ZNF385B, SULF2, HMMR, ZSCAN16, TM7SF2, CDH2, LPAR6, CIT, PXDN, AQP3, MMP16, NDUFC2-KCTD14, PLGLB1, AMACR, BCL3, DDR2, TBC1D3C, RAD18, DCAF8, TREX2, OSGIN2, OPN3, OAS1, H2AX, SAMD4A, CXCL2, SERPINB13, HACD3, SH2D4A, ZDHHC11B, KLK11, PPIL2, CXCL1, GPR161, FBXO32, LRRC66, PSMD9, FBXO5, S100A9, LRCH4, ZXDB, ANKRD12, ACOT7, PDE4D, ITGBL1, BTC, RUMY2, PRELP, AGAP9, ZNF518A, RAD51D, LIG1, HLA-E, SELENOP, PRUNE2, UBE2T, ZNF546, ZNF496, SPAG11A, MALT1, MATN2, SPAG1, DERL1, FOXO4, RBM47, TK1, DYRK3, KLK2, MYLK4, BTG1, CDC7, ATP1B3, MAPK6, DMC1, COLEC12, TCF19, DECR1, FLNA, IFI27, TMEM204, BIN1, KIF14, H1-0, DLX4, TPM2, CEP126, SCAMP4, ARK2N, LOXL2, KRT7, GOLGA8A, EGFL6, SOX4, SFRP1, IGH, B3GALNT1, B4GALT4, RELB, CDK10, CCDC124, PMEPA1, HELQ, DIP2C, GLS, MSX2, IGFL1, MPZL2, DUSP9, SKA3, BRCA1, MNS1, HIC2, PAPPA, CHST14, S100P, MGAT4D, FBXL8, FSTL3, GATAD2A, SPATA18, TRIB3, RSAD2, ARMC8, PUM3, DUSP4, EXTL3, POC1A, LZTS1, ZBTB14, C1orf52, PAK6, KRT16, TMEM47, TMEM39A, CCDC136, POLA2, MYOT, DDX39A, AKR1C1, TMEFF1, LENG1, SDK1, PVR, TBC1D3I, CFAP251, GRAMD2B, GMPPB, PCDH9, RHOF, NADSYN1, TIPE1, PSG4, PAPLN, ZBED4, PRKRIP1, OCLN, CSRNP2, DLX1, TMEM127, PLD1, PCDH17, EVA1A, RABL6, ID4, TRAF7, NECTIN2, TBC1D1, POTEE, DIS3L2, CDC42EP3, SLC16A7, STC2, ZNF107, SMIM7, PSG3, ZNF420, ZNF846, NR0B1, SAMD9L, RAPH1, LYRM7, SLFNL1, MEAF6, SPAG5, TRIM6, GTF2H2, CCNB2, WNT5A, HMGA2, IDH1, MAGED1, HPGD, ZBTB1, NDC1, LURAP1L, ADM, TBC1D3G, OXCT1, WDR62, CIP2A, MCM3, EMC7, SERTAD4, TMEM119, MTHFD2L, FIBIN, TNFSF9, THEM6, NDRG1, AZGP1, DYNLT2, COL8A1, ADAMDEC1, SPCS3, DUOX1, CDCA8, DEPDC1, MRPL43, KRT10, METTL15, SFXN1, CX3CL1, DDAH1, DHX37, PPP2R2C, CHD6, PRMT5, TUFT1, ENTREP3, DUSP6, NCBP1, GTSE1, BCL10, SPINK1, PRR5L, HACL2, NEBL, PABIR2, PIN1, MT1F, TNFAIP2, EXPH5, PARD3, YPEL5, ZNF655, ZNF367, CDK16, S1PR1, DYNC2I2, MAFB, CDHR2, HOXA1, S100A7, COMT, KDELR1, BBOX1, COXFA4L3, CCND1, ITGAL, EPPIN, NOTCH3, CYP39A1, NR2C2, SENP6, FRY, FOLR3, TNFAIP6, MTFR2, ANXA8, ATP13A3, CLSPN, F12, KIF20B, HELLS, XPNPEP1, POTEI, TEAD4, ULBP1, NFKB2, EBF4, H2BC12, USP1, AP1AR, UGT1A9, APCDD1, GLMP, SPATA6, HLA-DRB4, CKS2, KPNA2, DAP, IRX3, GPATCH2, KRTAP2-3, SCHIP1, AKAP12, TROAP, SPECC1L, ZNF672, IL1R1, CCL28, NCOA7, INAVA, CNR1, AMY1C, IFI44, CFH, HDAC7, CTPS1, IFNA7, DTYMK, RARA, ST6GAL2, MYADM, SETD3, TAS2R10, IFI30, SLC6A13, RNASE7, LARP7, NUDT10, JAK2, SRGAP2B, B3GALNT2, STIL, FANCB, MAP7D2, TTC12, LRP8, CDC25C, MTIF3, MIER3, PTGDR, PLK4, NBEAL1, SHCBP1, TNS1, METRN, LOX, OGFOD2, SYT8, BUB1B, CYCS, BPGM, ULK4, MSTO1, DSG3, MED8, SKA1, ADCY6, NUP210, CDH6, EXD2, ISYNA1, PER2, PHF11, HMGA1, ELF1, CEP78, USP7, E2F7, NAB1, OSBPL5, CLDN7, BUB1, DSCC1, ROS1, TAS2R50, SAE1, CPNE2, TRPC3, C1orf21, FAM162A, GANC, PSG5, AMY2B, RFFL, KLK3, UGT1A1, ANK1, CCDC97, LRCH3, RPL36A, ELF3, UNC5B, MGLL, HSPG2, FEN1, FRMD6, ZWINT, TNC, BACH1, TGFB2, KMT2C, SGPP2, KIF15, VIL1, UGT8, RRAGD, PIN4, SEZ6L2, FBLN5, EPO, DAPL1, ZEB1, ALDH5A1, DAAM1, DUT, RARRES1, CITED2, EEF1A1, KRT6B, MMEL1, SNN, FGF2, ZMYM3, FSTL1, KCNK1, GADD45B, SLC25A29, C5orf46, ADTRP, TRIP13, CEP85, HJURP, SCAPER, CADM3, ARLN, RAB3B, SNRNP200, VLDLR, G2E3, KRT13, SYTL2, HABP4, PGAP1, ZCCHC2, APOL2, CHI3L2, SGCD, PLXNB1, TRMT13, CDKL2, FADS1, SPOCK3, OR2H2, B4GALT6, SENP2, RASEF, RASA4, ERI1, KLRC3, BORA, HSD3B1, DBF4, NCAPG2, CDK9, PIAS2, MID1, GNG7, COL4A1, CITED4, RHOU, L1CAM, WIPI2, ACSF3, DENR, FZD7, CHST6, ADGRV1, HECTD4, MINDY1, IDI1, POFUT3, SLF2, TICAM2, TAGLN, OTOS, PACRGL, WNT16, OR7D2, NID1, FOXK1, ZDHHC11, C4orf46, TXNDC11, UGT1A8, TP63, VSNL1, BAG1, PTPN21, ALDH3A2, YBEY, ATP1B1, COL28A1, PHF19, PRAG1, KRT80, SLC1A4, SMAD7, GALNT14, BBIP1, PGP, SAA1, BLMH, ZGRF1, SP100, FGFR3, ARL14, EXT1, GLMN, EPOR, SLC4A4, SAMHD1, SPATA22, ZNF273, PEAR1, CCDC85C, ZNF780A, MYOCD, ADGRG6, MYBL1, LDLRAP1, VWA3B, HECTD2, PRIM2, ACYP1, STMN1, PLEC, APOBEC3A, HS2ST1, SLC39A8, IQCJ-SCHIP1, LAT2, CENPA, SLC46A1, MEIOC, CLIC3, KRT1, ZNF101, POLD1, UQCC2, SPTA1, CFI, PARVA, RIPOR2, ARSJ, UPK2, TYRO3, FST, CAVIN2, TPD52, BDKRB1, GLI2, CD1D, IL1A, ESPL1, KIF2C, KLK10, ANAPC16, SGO2, KMT5C, TSPAN2, NUDT15, CPLX1, MYO6, SGK1, DNM3, TRIM42, ZSCAN31, CYP20A1, PFKM, SYNPO, KLHL7, GPC6, MRPL12, SEC61B, ALG12, SH3BGRL, ZNF626, NAP1L2, PATZ1, DSG4, CCDC80, PMP22, ZNF785, IRAK3, GEN1, BET1L, DIP2B, LSM3, KNL1, SPTLC2, VWA8, GPR4, TRUB1, EVI2B, GLDC, KCNC3, ZNF141, MTURN, HSPB8, OMA1, DHRS3, SPSB1, AMELX, CA12, DFFA, SMC2, NPHP1, TRADD, PLOD2, TBC1D24, ZBED2, TPTE, CKAP2L, COLGALT1, PROSER3, AURKB, PCSK1, WDR4, BST2, NCAPG, FAM241B, GAS6, CARMIL3, PRKD2, DAW1, GNL1, MED16, THBS1, EFCAB11, BRIP1, SLC2A12, ALPP, IL1B, FOXO3, CPE, LIFR, SSTR1, SLIT2, CEP44, GINS1, DTL, TUBA4A, ZNRF3, CDCA7L, CENPF, ARHGAP29, EVPLL, MVD, SULT1E1, SLC30A5, RAD51, UGT1A6, UBE2J2, FIGNL1, ZYX, RASSF7, HES1, KYAT1, ESRP1, AKT3, NEK2, UBE3D, ZNF608, CYLD, USP28, RPL22L1, SUV39H1, ABI2, NEIL3, H4C3, NKX3-1, TSPAN15, TCF4, AKR1C3, UBE2C, TMEM97, MARCKS, PIK3R1, NAV1, TUBG1, DENND4C, RHOBTB3, CENPH, UGT1A10, HES2, REEP1, TAB3, CCL20, ZNF10, CWC25, TM4SF20, INHA, TTC9, TTK, RYR2, SERPINH1, PRC1, FTO, ELAVL1, STAMBPL1, PROSER2, APOOL, ARHGEF40, MLLT6, IVNS1ABP, SMCO4, ATP4B, CAVIN3, ATOH8, CGN, SH3RF1, KRT15, UBASH3B, CRACD, CENPM, RFC4, LLPH, NEURL1B, CHORDC1, SYCP2, MAN1A2, MARCHF8, TMEM116, ARHGEF17, IL33R, TMEM63A, CMTM7, SFXN2, TENT5A, SPARC, TBX18, MTHFSD, BRPF3, ZNF398, TFDP1, MYORG, NHSL1, SLC37A4
